Paper: PMC8908964
Gene lists read by software from the paper's tables and supplementary files (Rummagene). Names were converted to human gene symbols, whatever the organism studied; row order is not kept.

Column: fcimb-12-817532.nxml--Protein
Caption: proteasome activator subunit beta (PA28beta) were detected with altered protein abundance upon infection ( **Table 1**)  List of proteins that were detected with differential abundance upon infection and are listed in the iUUCD 2.0 database or related to the immunoproteasome and proteasome regulation (highlighted with an asterisk)familyTMF1CIAO1CORO7MNAT1RBCK1IRF2BPLTRIM56TRIM25RNF213RNF121PMLTRIM21DTX3LHERC5UBE2TUBE2E1UBE2L6PSME2*PSMB9*PSMB8*
Genes (17): CIAO1, CORO7, DTX3L, HERC5, IRF2BPL, MNAT1, PML, RBCK1, RNF121, RNF213, TMF1, TRIM21, TRIM25, TRIM56, UBE2E1, UBE2L6, UBE2T
